Paper: PMC4682414
Source: Rummagene, which extracts columns of genes from supplementary tables. Genes are given as human symbols even where the study used another organism, and not in the table's order.

Column: 1471-2164-16-S12-S7.nxml--Unnamed_0
Caption: with respect to their methylation and expression significances in our datasets (Tables 6, 7, **8**)  Methylation, expression analysis of pooled dataset focusing only on thyroid-cancer associated genesRAP1GAPTIMP3DAPKSLC5A8RARBTSHRRASSF6CDKN2AMLH1FN1FOXE1HGFKRT19LGALS3METRETKISS1RADAMTS5HOXB4TCL1BNOTCH4RASSF1PPARGALKNTRK3
Genes (25): ADAMTS5, ALK, CDKN2A, DAPK1, FN1, FOXE1, HGF, HOXB4, KISS1R, KRT19, LGALS3, MET, MLH1, NOTCH4, NTRK3, PPARG, RAP1GAP, RARB, RASSF1, RASSF6, RET, SLC5A8, TCL1B, TIMP3, TSHR
